Paper: PMC12312303
Source: Rummagene, which extracts columns of genes from supplementary tables. Genes are given as human symbols even where the study used another organism, and not in the table's order.

Column: 12888_2025_7209_MOESM1_ESM.docx-0-Gene
Genes (109): ABHD5, ADAR, AMT, ANO10, ARHGEF7, ARID4A, ARTN, B4GALT2, BLOC1S2, BMERB1, BRCA1, CALN1, CAPZA2, CARF, CCDC171, CD151, CDC42BPB, CDK2AP1, CHRNB1, CHRNB2, CKS2, COL19A1, CPNE7, CROCC, CTNNB1, DCC, DCHS1, ELOVL1, ERBB3, ESYT3, FAM227A, FURIN, GATAD2A, GATD1, GIGYF2, GLB1L2, GMPPB, GNAZ, GPX1, GRK4, HPCAL4, HYAL3, ICA1L, IDNK, IHO1, INPP5B, KIAA1671, KIFC2, KIZ, KMT5A, KNDC1, LATS1, LRRC14, LRRFIP2, LSG1, LSM6, MAU2, MED19, MED8, MNT, MROH8, MST1R, MTRFR, NAA80, NAB1, NADSYN1, NBEAL1, NBR1, OGFOD2, PEAK1, PIDD1, PNPLA2, PPP1R16A, PSMG3, PTPRF, RASA1, RBM6, REELD1, RELT, REV1, RHCE, RHEBL1, RMDN3, RNF123, RPS26, SEC23IP, SLC12A5, SLC25A22, SLC35G6, SLC9B1, SNORC, SPATA33, SPEF1, SUOX, TCF12, TIE1, TMEM125, TMEM161B, TMEM50A, TOMM22, VAT1, VIM, WASHC3, WDR6, WDR76, WWOX, WWP1, YJEFN3, ZFTRAF1

Column: 12888_2025_7209_MOESM1_ESM.docx-1-Gene
Genes (6): ABCB9, HYAL3, LSG1, LSM6, METTL15, RPS26

Column: 12888_2025_7209_MOESM1_ESM.docx-2-Gene
Genes (69): ABCB9, ABHD5, AMT, ANTXR2, ARHGEF7, BMERB1, BRCA1, CALN1, CARF, CBY1, CCDC171, CPNE3, CTTNBP2, DHCR7, ELOVL1, ENO4, ERBB3, ESYT3, FAM222B, FOXP1, FSD2, FURIN, GATAD2A, GMPPB, HYI, ICA1L, IGF1R, INPP5B, KATNA1, KIZ, KMT5A, LATS1, LRRFIP2, LSG1, LSM6, MAU2, METTL15, MNT, MTRFR, NPAS3, PEAK1, PIDD1, PNPLA2, PPP1R16A, PTPN1, PTPRF, RBM6, RHEBL1, RIT2, RMI1, RPS26, SEC61B, SHTN1, SLC12A5, SLC9B1, SNORC, SNRK, ST3GAL3, STRC, SUOX, SZT2, TIE1, TOX3, TTC28, VIM, WDR12, WWP1, YJEFN3, ZFTRAF1

Column: 12888_2025_7209_MOESM1_ESM.docx-3-Gene
Genes (9): GATD1, HYAL3, HYI, LSM6, MED8, MPHOSPH9, RPS26, RSPH9, SLC9B1
